Paper: PMC13619880
Gene lists read by software from the paper's tables and supplementary files (Rummagene). Names were converted to human gene symbols, whatever the organism studied; row order is not kept.

Column: MEC-35-e70563-s001.docx-2-Population; MEC-35-e70563-s001.docx-4-Population; MEC-35-e70563-s001.docx-9-Population
Genes (9): IFNL1 IL10 IL17A IL1B IL2 IL4 IL7 IL9 TXLNA
